Paper: PMC10073466
Source: Rummagene, which extracts columns of genes from supplementary tables. Genes are given as human symbols even where the study used another organism, and not in the table's order.

Column: fphar-14-1156538.nxml--Protein
Caption: drug-resistant cancer therapies. Conventional chemotherapy selectively kills cancer cells by inducing excessive oxidative stress (**Table 1**)  Summary of redox sensors correlated with drug resistanceMDR1MRP1BCRPOGG1ERK1/2ATG4BLC3PTENLAP-βIKKβp38αCYPAPKM2
Genes (7): ABCG2, ATG4B, MAP1LC3A, OGG1, PKM, PPIA, PTEN
